Paper: PMC10265050
Gene lists read by software from the paper's tables and supplementary files (Rummagene). Names were converted to human gene symbols, whatever the organism studied; row order is not kept.

Column: ADVS-10-2204784-s001.pdf-0-Gene_names
Caption: with extended pseudopodia, especially at 72 h after 10 Gy X‐irradiation (Figure 2A; Figure **S1A**)  Supporting Information  Click here for additional data file
Genes (12): ALKBH5, FOXO1, FTO, GAPDH, IL6, METTL14, METTL3, PRKAA1, PRKCA, SEMA6B, WTAP, YTHDF2
